Paper: PMC4608779
Source: Rummagene, which extracts columns of genes from supplementary tables. Genes are given as human symbols even where the study used another organism, and not in the table's order.

Column: pone.0140803.s002.xlsx-S2_Table-HS
Caption: Table of Presence/Absence calls for TF pairs.Number of Presence/Absence calls in all arrays for 1072 orthologous transcription factor pairs in human and mouse.(XLSX)  Click here for additional data file
Genes (1071): DNAJC1 OLIG2 MXD1 FOXA3 ATF5 ZBTB44 FOXE3 NR0B2 GATA4 ARID3B ZNF593 ATMIN CRX ZNF563 THRA ISL1 NCOR2 ZNF324 ZNF281 SNAI2 ASCL2 BCL6B NR4A3 TFEC ZNF235 SP3 ESRRA HLX SMAD7 PHTF2 HNF4G HNF4A IRF4 FOXM1 GLIS3 SOX3 SATB1 THRB BHLHE41 EOMES TSHZ3 ZNF213 TAL2 ZNF426 ARID3A ZNF618 PITX3 GSC2 ISX SSRP1 ZBTB32 MYF6 ZBED4 ELK3 REL STAT1 HAND2 GFI1 TADA2A ZNF14 SP6 NKX2-2 ZFHX4 RFX1 ASCL1 AIRE ERG PSPC1 FLI1 ZNF764 BMAL1 ELF2 TP63 SMARCA1 NKX2-8 ARNT2 NHLH2 SOX6 FOXF2 FEV LHX8 ZBTB20 YBX2 NR4A2 IKZF4 KLF15 SALL4 ZNF628 PBX1 NHLH1 RARG ZNF296 SATB2 DMBX1 BCL11A TCF3 LHX3 RBPJ ZNF286A HSF1 ZNF280D KDM5D TBX5 SREBF1 ZFP41 HOXC6 HLF TSHZ1 SOX2 ETV6 HIF1A SMAD9 ZNF652 PRDM8 HIF3A GLI3 DDIT3 E2F4 PAX1 FOXD3 TFAP4 BARX2 HNF1B ZNF672 MEF2D DEAF1 PROP1 FOXI1 MKX PPARG ZNF496 ZBTB40 GCM2 FOXL2 MIER2 GZF1 ZNF786 ZNF407 TCF7L2 KLF1 ZNF707 E4F1 ZFP82 MTA2 HOXD8 ZNF3 NR5A1 GATAD2A FOXJ2 SP110 ZBTB11 RORA RFXANK PPARD E2F6 FEZF2 ZNF322 ZNF394 PRDM5 ZNF416 UTF1 ZIC5 MIER3 ERF PRDM16 ZNF566 ZBTB49 CASZ1 AEBP2 LEF1 SMAD2 ZNF536 ZNF768 ZNF239 CIC ZNF592 EPAS1 TEAD1 PPARA RLF ZNF524 IRF6 HOXC8 ZNF341 TBX4 IRF7 OLIG3 NR2E1 ZNF205 ONECUT3 CSRNP3 ATF6 ZBED5 NFIX SHOX2 KLF9 HOXA13 ZNF266 HMG20B ZNF143 DMRTA1 ST18 E2F5 ZNF35 NRL ZNF467 TSC22D2 SOX10 NFE2 ETV3 ZNF687 ZNF250 MAX HOMEZ ESRRB NEUROG1 PAX4 ARID4B NEUROD6 REST STAT5B THAP12 EGR3 BHLHE40 FOXS1 SNAI1 ZBTB33 IRF3 NFE2L3 KLF12 ZNF384 NR2C2 TFDP2 RARA DMTF1 ELK1 ONECUT1 MAFF FOXJ3 SNAPC4 ELK4 ZBTB17 ZBTB47 ZSCAN12 SOX18 PLAG1 ZSCAN20 LHX4 IRF1 RFX4 ZFP14 NKX2-5 PPP1R13L CREB3L4 ARX DMRTB1 SOX9 SP8 RFXAP NKX2-1 DMRTA2 MGA ZNF526 NPAS1 STAT2 NEUROD4 ATF1 SIX6 TCF15 GLI2 JDP2 ZBTB16 ZNF398 ZNF575 HOXB13 ZNF189 KLF4 TP73 GATA3 BCL11B RREB1 OSR1 ZBTB43 FOXD1 GLI1 ZFP28 TSC22D3 ZNF414 MNT ZFAT FOXJ1 ZNF184 TBX6 EVX1 TWIST2 SOX14 ZNF449 SALL2 ZNF445 SP1 ZNF462 PHOX2A ZNF208 BLZF1 MYBL2 ZEB1 PAX6 ID3 RCOR3 SMARCA5 ZNF512 POU3F3 POU4F1 HIC1 PRDM1 TLX2 SOHLH1 EGR1 NFKB2 NPAS4 GATA5 ETV1 GSC LMX1A NFIA ZFP1 POU4F3 ZNF579 NFATC4 ZBTB5 RARB MIXL1 SMARCC1 STAT5A SMAD1 ZNF329 ZNF513 ZHX3 MESP2 ZNF471 NR2E3 TFAP2C TLX1 TADA2B ATOH1 HNF1A MSC FOSB MESP1 ZNF558 FOXK1 POU2F2 HESX1 POU2F1 E2F1 ZBTB4 GBX2 NR1D2 ZFP30 SNAI3 RCOR1 NCOA3 NFIC CREB3 MEIS1 MIER1 KLF2 CDX1 SP7 PEG3 FOXP3 GRHL1 HMX2 SALL1 NEUROG3 PATZ1 ARID5B PRDM14 PKNOX1 PHTF1 FOXD2 KLF10 PBX2 DBP CEBPD MITF GBX1 MSX2 HOXD9 ZNF25 ZBTB22 ZEB2 ZNF260 ZBTB37 NR3C2 KLF5 ZNF585A SMAD4 USF1 IRX2 PURA ZFP42 HAND1 TBXT ZNF24 CDX2 ATF7 HINFP IRX5 PRDM10 BCL3 ZNF511 ALX4 DNMT3B HSF2 RUNX3 CUX2 RFX2 MLXIPL RXRA ZBTB35 HEY2 ZNF22 INSM1 ZNF420 SOX30 TFEB KLF3 BATF ETV2 GATAD2B DLX1 ZNF639 TSHZ2 FOXL1 PAX3 ZNF334 SPIC PGR SIX5 ZNF358 E2F2 NKX2-3 EGR4 ZNF623 ZNF521 HOXD12 LHX2 TBX18 NFKBIE ZNF574 PDX1 SP5 TCF21 SIX4 DMRT3 PHOX2B ZNF583 TLX3 ID1 ZFPM1 TSC22D4 RXRG NFYC HOXA4 ZNF217 LHX1 TBX3 AHR STAT3 BACH1 HOXC5 ATOH8 FOXA2 HOXA2 HOXC13 ZNF629 POU4F2 ZBTB12 FOXN3 TCF12 PKNOX2 NR2C1 BARHL1 HMGA2 HOXB7 BNC2 SFPQ ESR2 ZNF777 ZBTB46 NFATC1 ZBED3 HMGXB4 BARX1 SCRT1 E2F8 BATF2 ZNF436 STAT6 ZNF518A ZIK1 NFAT5 DNMT3L ZNF708 HIVEP1 ZBTB34 ZSCAN10 BMAL2 RCOR2 ZNF483 NFXL1 ARID1A RORB HOXB6 DPF2 POU1F1 NFE2L1 NSD2 FOXN4 ZNF827 GATA1 UBTF HEY1 ZBTB2 ZIC1 IKZF1 NR5A2 LBX1 BACH2 MBD1 PAX5 TGIF2 NFATC2 ZBTB1 ZNF512B HOXB3 CLOCK MYF5 KDM5B GATA6 ZNF606 SMARCC2 SALL3 MYCN NFKBID HSF5 ESRRG HIVEP2 HIVEP3 SRF EN2 PHF5A EBF4 ZNF280B IKZF2 ZNF397 NR4A1 MTF1 SMARCE1 FIZ1 LHX9 ZNF519 ZNF160 MAF HOXB1 KAT5 ZNF846 NANOG TONSL HBP1 MAFK TFAP2A EMX2 IRF5 SOX13 TFCP2L1 ZNF282 ZNF451 FOXP1 ZXDC NR1H3 SOX12 ZBTB39 ZNF18 LYAR ZBTB38 HOXA5 HHEX GLIS1 ZNF493 RXRB HMBOX1 PAX7 THAP7 NONO ZNF446 NFATC3 SOX11 PRDM4 ARID4A ZNF182 YY1 FOXP4 HOXA3 ZNF697 SOX1 POU5F2 ATF3 ZNF8 TFAP2B MZF1 ZNF146 POU3F4 BATF3 MEF2C ZIC3 TBX20 MYOD1 TBX21 NR1H4 TBX19 CREB3L1 MLXIP HES1 SOX8 NFIL3 ZNF212 ZNF771 ZNF438 ZBTB25 SMAD5 PRDM15 OVOL1 DLX2 HOXA11 ELF4 ZNF541 MEOX2 IRX4 THAP11 ZNF746 HOXD4 MEIS3 ZNF770 POU2F3 CEBPG ZNF354A ATF4 SPIB FOXA1 SP2 TSC22D1 ZBTB42 ZNF879 MXI1 MYBL1 GRHL3 HES5 EBF1 NFKBIB CNOT4 PBRM1 ZNF142 TCF25 HOXD13 NFYA ETV4 TBPL1 ZBTB6 LMX1B THAP1 TET1 FIGLA CREB3L2 ATF2 ZBED6 ZNF667 ZFP57 SREBF2 SOX7 KLF11 KDM5A ZNF48 SIX1 ZNF692 EBF3 LHX6 TFE3 ZKSCAN1 ZNF580 NR2F2 FERD3L SIX2 TOX2 IRX3 ZNF711 BHLHE23 MNX1 TOX3 PAX9 ARID2 TBX22 FOXF1 ZFP3 ZNF32 PRDM9 PAX8 FOXN1 ZIC4 BCL6 TGIF1 NR3C1 TOX4 EMX1 DNMT3A GSX2 ZNF423 BRPF1 KLF6 PRDM6 KLF14 ZBTB48 ZC3H6 SOHLH2 HOXD10 ZNF23 TBP ZNF444 POU3F2 JUNB RFX7 MAFG ZNF605 RC3H2 ZNF653 LHX5 ZBTB41 OTX1 EBF2 TCF7 TAL1 IRF2 SIX3 HES7 CXXC1 SOX4 PBX3 ZNF219 CREB3L3 PBX4 TAF1 CREB1 KLF7 THAP2 CDC5L SUZ12 ZNF202 CREM ZNF248 HOXA7 ZBTB8B ZIC2 ZBTB45 CTCF TEAD3 NFYB FOS TBR1 CSRNP1 ZNF275 GCM1 OVOL2 ETS1 NKX6-2 ZNF7 SPDEF ZNF800 NEUROG2 MLX TFAP2D TEF MECOM ZNF813 ZNF624 PURG PITX1 FOXN2 JUN RELA RELB JUND ID4 NR2F1 TFCP2 GATA2 TWIST1 FOXO3 RORC ZNF354C VAX2 NFKBIL1 ZNF787 DLX3 ZNF597 ZNF180 MEF2A ZNF654 HOXD1 ZKSCAN5 HOXA10 VSX1 SOX15 ZC3H8 ZNF362 AR ZBTB26 HES6 FOSL1 ZNF778 ZNF408 CREBL2 SIM2 NFKB1 ZNF571 MTA3 TRPS1 ZNF319 TOX KLF17 ZNF616 GMEB2 LRRFIP1 FOXC1 BHLHE22 TFAM ZNF251 ZHX1 POGZ ASCL3 PITX2 ZFHX3 NR0B1 RAX DMAP1 ADNP2 ZNF518B SMAD3 ZBTB7A ZBTB7C ATF6B CEBPA RBPJL DLX6 WT1 NPAS2 MYT1L MEOX1 PRRX1 RERE POU3F1 ZSCAN22 XBP1 ISL2 NR1I3 NFE2L2 DNMT1 HOXB4 ZFX NKX3-1 RBAK TFDP1 ESX1 NR6A1 ZNF2 TBX2 TEAD2 ATRX MAZ KDM2A ZNF276 VDR HOXB2 ZNF383 PLAGL1 ZNF627 ZNF507 CSRNP2 ZNF668 ESR1 NEUROD1 HIC2 HEYL FOXK2 E2F7 ZNF148 DNAJC2 HMX1 THAP3 ZNF664 TEAD4 ZNF565 ZSCAN29 ZNF710 FOXG1 HOXA1 ARID5A ZNF354B ALX1 FOXB1 ALX3 NKX6-1 ELF5 ZHX2 VEZF1 SIM1 ZNF546 ZNF317 ZNF169 HSF4 ZNF569 MTA1 USF2 NKX3-2 GSX1 FOXH1 TCFL5 ID2 CEBPB KLF16 NR1H2 ELF3 DMRTC2 ARNT EN1 GABPA JARID2 DMRT1 NEUROD2 ETV5 NFKBIZ ZGLP1 ZNF335 FOXQ1 GFI1B GATAD1 ZNF646 DLX5 RFX3 OSR2 MYT1 FOXO4 FOXO1 NCOR1 THAP4 ONECUT2 MEIS2 HES2 ZNF644 TP53 OLIG1 PROX1 ZNF469 PURB GTF3A SOX17 ETS2 NCOA2 ZNF263 CUX1 PRDM2 MYC IRF8 IRX1 MXD4 ZNF655 EGR2 ZNF277 FOSL2 MXD3 IRF9 ZSCAN2 ZFPM2 EHF GRHL2 HOXB5 MYB NR1I2 ZFP62 ZNF516 AHRR ZNF157 LYL1 HMGXB3 MYNN POU6F2 ATOH7 NRF1 ZFP2 ZNF292 GLIS2 STAT4 RUNX1 UBP1 ZC3H4 HOPX ARID1B MAFB ZNF226 NCOA1 NOBOX CREBZF IKZF5 ELF1 TBX15 E2F3 IKZF3 SMAD6 HOXB9 DMRT2 NFX1 SP4 ZXDB ZFP37 FOXC2 TCF7L1 SOX5 HOXD3 ZNF551 PRRX2 MSX1 ZNF287 ZBTB24 TFAP2E PLAGL2 KLF13 TCF4 NR2F6 INSM2 KDM5C BNC1 ZNF236 KAT8 DLX4 TBX1 YBX1 POU6F1 ZNF175 OTP HOXD11 NFKBIA RUNX2 ZNF410 NPAS3 MYOG ZNF691 NFIB ZSCAN21 HMG20A BBX ZNF76 OTX2 SOX21 ZNF775 ZNF689 CDX4 FOXP2 GMEB1 ZNFX1 CRAMP1 ZFP90

Column: pone.0140803.s010.xlsx-Sheet1-TF_Human
Caption: assigned TFBSs (Table 3, last column). The lists of all TFs are given in **S10 Table**  Lists of relevant TFs for hESC gene groups.TFs with binding sites found to be overrepresented with p-value <10−9 on the promoters of clusters.(XLSX)  Click here for additional data file
Genes (81): POU3F2 SP4 PATZ1 RRN3 ALX1 MYCN CHURC1 TFAP2A TFAP2B FOXJ2 TFAP4 FOXF2 MEF2C E2F1 PBX2 FOXL1 FOXO4 DMRT3 TBP DMRT1 IRF2 MYC FOXI1 MITF PBX3 ZNF219 ZNF148 FOXH1 MAZ SP2 MECOM FOXJ1 FOXA1 EGR2 E2F7 MEF2A FOXA3 PDX1 FOXF1 CDX1 EGR1 TGIF1 MAX CDX2 IRF1 MTF1 ZIC2 SMAD2 MEIS2 FOXG1 SP3 PPARA VDR TFAP2C FOXD3 E2F5 EP300 FOXC1 DMRT2 PBX1 POU2F1 WT1 E2F2 RXRA NRF1 FOXA2 RREB1 FOXO1 E2F4 ZBTB7B SP1 MZF1 ZIC1 GTF2I EGR3 TFDP1 E2F3 FOXO3 FOXD1 MEF2D PRDM1
